Gene lists read by software from the paper's tables and supplementary files (Rummagene). Names were converted to human gene symbols, whatever the organism studied; row order is not kept.

Genes (192): BATF3 CD96 DDIT4 ATM GJB2 IL13 RIMKLA ADA2 LPGAT1 VLDLR LMNA CCL4 ATP8B2 TNFRSF9 PTPN3 TNFRSF8 CSF2 PARP9 TMEM63A SULT1B1 EVI5 NR4A3 IL9 TXK ATP9A CCR2 ZC3H12D MYOF ZC3H12C SYTL3 CCR5 PTGFRN HILPDA SDC4 GNA15 VIPR1 TNFRSF25 MAOA FCMR DGKI LTB PTPRO IGFBP4 LAIR1 P4HA1 TSPAN32 C11orf21 MAN1C1 LY9 LAG3 PLS3 CXCL8 AGRN PTMS EPAS1 GIMAP7 GOLGA7B TNFRSF4 ZBED2 CDC25B TNFRSF18 ICAM1 PHEX ASB2 CCL4L2 IRF4 FSCN1 RXRA KLF2 TRIM22 IL17RA FADS2 LEF1 NCS1 SAMHD1 TNFRSF10A TC2N ELL2 TRIB2 E2F2 CMPK2 DNAJC12 ITGAM IL3 NPTX1 EPHA4 LIF EBI3 TTYH2 LDLRAP1 TSPAN18 PFKFB4 CSGALNACT1 NAPSA NFIL3 TNFAIP3 CDKN2B DUSP4 SEMA7A RAP1GAP2 EEIG1 IPCEF1 PALLD ENPP2 VSIG1 EPSTI1 IL2RA PLAC8 ARHGEF11 SOX4 CTLA4 IL1A ERN1 SAMD9L RASGRP2 FLT1 DDX60L GPA33 FCGBP CAVIN3 BCAT1 LTA SYNE2 TXNIP SORL1 PLEKHG3 BIN2 EGR2 INSIG1 STK38 SHC4 SBK1 SLCO3A1 ZBTB32 RNF157 CACNA1I BNIP3 TRANK1 VDR IL7R DAPK1 GZMB CD52 LRRN3 EGR3 C1orf162 METRNL COL6A3 P4HA2 MAP1A LPAR6 CPM ZNF683 SCD RHOB SLC12A7 SELL IER3 RASA3 KLF3 RASGRP4 FOS CTH SLFN5 PTGER2 DOK5 MXD4 STRIP2 SYNE1 AK4 RGS16 WDR81 ITGA6 RIPOR2 HKDC1 SEC31B TNFSF8 CCL3 GPR155 OSBPL10 AQP3 TCF7 MYO1B MYO1F PIK3IP1 SAMD3 NAMPT NR4A1 IFNG RCBTB2 IL4I1 MYO3B
Column: NIHMS1541323-supplement-sup_tab1.xlsx-Sheet1-GENE_NAME
Caption: The top 200 most differentially expressed genes (Fig. 1f, **Supplementary Table-1**)

Paper: PMC6944329
